Gene lists read by software from the paper's tables and supplementary files (Rummagene). Names were converted to human gene symbols, whatever the organism studied; row order is not kept.

Genes (2327): CCL21, OSTF1, NFKBIL1, SLC1A4, USH1C, RHBDL1, HOXA4, ANK3, RTN2, RIMS2, RBBP6, SOX6, PTPRE, RAP2A, LBX2, MED13L, ARHGAP31, KCNK12, SIPA1L2, XYLT1, ADAMTS3, AOPEP, LGI2, SYNE1, CASD1, RNF34, BORCS5, TRPV4, DEGS1, ME3, CNMD, GGT5, KRT8, TGFBI, COXFA4L3, FAM162B, STEAP2, ANXA13, MYLIP, DCN, SPC25, NME9, MEOX2, HAPLN1, CHODL, PLTP, SCX, BICD1, TRIM24, ABCA6, ATF3, SGMS1, TAGLN, CACNA1C, ADAMTS2, SOCS5, EPHX1, DPEP1, OMD, ZWINT, GSE1, CTIF, ZNF703, GAP43, TMCC2, COL3A1, DUSP4, DLG2, TMEM38B, WWC1, ADAMTS18, IDUA, SNTG2, HECTD2, KCNK7, NFATC4, RND1, MT1A, KIAA1217, IGF2, LHB, SOSTDC1, MPP7, DNAJB5, CENPT, CD302, NOL3, DDHD1, CSRNP3, TBX15, SNTB2, FAM171B, TAGLN3, IRX2, KCNK5, KCTD16, RETREG1, GABRB3, RHAG, KCTD11, EPYC, PLAGL1, FABP7, PTPRZ1, RGS9, ZBTB20, HIVEP2, CYRIA, BRCA1, MMP23B, RPGRIP1, CPM, TMTC4, AMIGO2, NEGR1, RABGGTA, DSEL, PPP2R2C, MCTP2, CCDC170, PRSS35, WFDC2, LRRC42, MARVELD2, RAVER2, ZNF608, SCARB1, SPOCK2, PCDHGA12, KRT16, FNDC5, LRRFIP1, ADAM23, GRIN2B, CA11, B9D1, PTH1R, TRAF3IP2, FRMD3, VASN, NPY1R, RHBDD2, GRK5, ERBB4, ADD1, ARAP2, CCL14, THRB, ANGPT2, MAOA, IRF1, BEND6, GTF2IRD1, IRX3, LAMB2, LRRC72, DNA2, TUBA4A, GNG11, PLAC8, TAGAP, RALYL, SLC26A7, IGSF9, MICALL2, DUSP16, EPSTI1, NTN1, CHRNA3, RRAS, CADM4, ASPHD2, GLT8D2, MNS1, PLPP1, BDNF, ANGPTL2, RAB9B, POLR3G, HSPH1, IKZF2, ADSL, IPO4, DPP10, TRHDE, SAMHD1, RFLNB, IFI6, IRAK4, NRG4, GLIS3, BACE1, ADAMTS16, PCSK5, PRELID2, SYTL5, CELF2, GPC6, DBN1, B3GNT2, ZDHHC14, BICC1, TRPV2, SLC22A17, POSTN, DST, AMH, RRBP1, DTX2, ELAPOR2, MOSPD1, TLE4, DESI2, CADM1, AIF1L, LSM2, TUBG2, FOS, AKAP12, CTHRC1, SLAIN1, SORCS1, CALCA, SULF1, SBSPON, MACROH2A2, SIPA1L1, STOM, KCNJ8, KIF1B, ORC1, CA10, TAC1, COL15A1, CD34, AMN, CCND1, CREM, AHCY, TIAM1, RPS4X, DENND2B, MCU, SHFL, FRMD4B, ENPP1, SERPINF1, CCL11, SLC7A11, CYB5A, GFPT2, HSPA4L, ZFPM2, RFLNA, PKD2, EMX2, EMP2, VWC2, CXCL9, TMTC2, MYH9, P2RY1, LGR5, LIMA1, LUM, RAD54L, PLBD1, SLC38A1, CILP, SPTBN1, ARSI, PRR7, GRK3, CPXM1, LTC4S, LRP1B, FRAS1, GABRB1, SRGAP3, C2CD4D, CDH2, RRAS2, BTBD9, GBP5, CALHM5, PREX2, CA5A, TUSC3, C1orf21, ABCG2, TOB2, MET, LONRF1, SPP1, PTCRA, IGSF8, RAB33A, APP, RBPMS, NPAS2, IGF1, HOXC12, ODC1, TNNC2, LAMA3, FGFRL1, ANTXR2, ASS1, PTGDS, PTGIS, STEAP1, SIPA1, ALCAM, ABRACL, CTSV, HOXA6, ARHGEF26, STK39, ROR2, THBS3, FAT3, ADGRB3, FOXP1, PLCB4, SH3RF2, PLAT, ADCY4, BRD2, CHRD, MAP2, RORA, CENPH, SDC3, CLDN1, TEKT2, SOX5, PRKG1, CNTNAP1, DUSP5, CFD, AMPD3, TSPAN18, CHST11, SHISA4, ARHGAP6, PLPP2, C7orf57, MYOZ2, DIRAS2, SQOR, DPT, MYO1B, LZTS1, KITLG, CPEB2, FZD6, PDGFRL, SUSD2, GRAMD1B, COL8A2, SGK1, NPFFR2, NEDD9, TPD52L1, DBP, UNC13C, HSPA6, AJAP1, ACSF3, CCN2, NHSL1, GAS7, DENND2A, ETV1, LAMA2, CASTOR1, CD9, NEFM, GOLIM4, KIF15, ADA, KIF26B, CFAP210, SYNE2, TMEM102, RAP2C, CCND2, CHD5, CDC42EP1, IL27RA, FGL2, NPPC, ISOC1, ICAM4, TUBB4B, SLC9B2, SRPX2, CPA4, CCDC148, MACROD1, FGGY, HOXD9, PAWR, CYP27A1, MINAR2, DOCK9, PFKP, LIMCH1, VGLL3, LURAP1L, HOXA13, DDX28, S100A12, DDAH1, ROBO2, CLSPN, TRABD2B, ZNF385A, PPM1N, SCIN, NXPH2, SPRY2, ZNF618, GADD45A, GPX1, PHF20, FANK1, ACTN1, RSPO3, SFRP2, CPE, MBNL3, PCDH19, ELOVL6, PAMR1, DLGAP1, CATSPERZ, CLCN4, GLIPR1, VIT, KLHL7, COL4A5, SCRG1, AFAP1L1, UCP2, PDLIM3, IRS4, HEBP1, SCRN1, MYL11, NETO2, EYA1, PARPBP, DYNC2H1, GCH1, FUOM, WNT2B, EDN1, PEG10, SPRYD7, PTGR1, PKP4, TMEM91, SIRT1, CALCRL, AZIN1, CENPK, ACVR1C, TENM4, DES, UBASH3B, HMCN2, WIF1, SCG3, SCARA5, NID1, TMEM205, CUX1, AFDN, GALNT10, TLE1, PERP, ISYNA1, PDF, DCBLD1, ELMO1, COLEC12, B3GAT2, LRP4, MYO1D, OSR2, AJUBA, GPRC5C, RGS2, GRIK1, GRAMD1C, WNT2, S100A5, THSD1, ABI3, DACH1, SEL1L3, RGL1, IGFLR1, IRX6, EPHA4, HACD1, DGKI, GALR1, APOD, PSME1, PARM1, PKIB, IL4I1, MLLT3, ELF1, ARSA, OXT, STYXL2, CCDC110, DNAJC18, SENP6, TMEM200C, SMARCA2, VPS13B, SCD5, CPT1A, IGFBP3, B2M, PLXNA2, SAMD9, CD200, MFHAS1, PAFAH1B3, SLITRK4, NRTN, PHGDH, PPP1R9A, KCNH2, KCP, ALDH1A1, TOX, RGMB, THBS4, PRDX6, TOX3, PLD3, HDLBP, FAM177A1, PCBP3, ACER3, PDE10A, CIDEA, B3GLCT, TOR4A, KCTD8, TGFB3, PAX8, GLIPR2, SORL1, TFAP2A, CABLES1, EPS8, FAM174B, PPP1CC, SSX2IP, RAB8B, PITPNC1, PSMB8, ZNF688, HOMER1, PSMF1, ZFHX2, CRABP1, GABRB2, IL18, FREM1, CIART, UBTD2, PHAF1, CDKN1C, HPCA, IL15, SLC26A2, CYFIP2, CSRP2, CDH7, ANOS1, S100A4, RSPH9, TPM2, LGALS3, ZYX, TMEM176B, KIF2A, TF, ARHGAP20, GAS6, FHIP1B, IGSF21, ATP8B4, PEAK1, ALDH16A1, SPRED1, PRKAR2B, MAMDC2, ATL1, TSPAN15, MAN1A1, WNT11, ITGA1, HIPK2, HOXA3, NEU1, AR, NHERF2, CROT, IL13RA1, SMIM8, CHL1, KAT2B, BHLHE41, RDX, GATM, CLGN, NFATC1, SFRP4, BOC, THSD4, LRRN3, CHD1, PLPPR3, ADRB3, DDAH2, PIEZO2, PPL, MXD1, ADAMTS15, WWC2, BCAR3, TBX4, GASK1B, CDH8, CREB3L3, KHDRBS2, MAPK1, GDAP2, EBF1, PTPRN, CNTNAP5, MCF2L, APBA2, GALNT18, TMEM165, NBEA, FUCA2, TM4SF1, PDK1, HTATIP2, MT3, TNRC18, MTERF2, RAD51B, CLDN10, SMIM18, NT5DC1, CKS1B, SCRN2, MIPOL1, C1QTNF5, ODAD2, JPH2, ADSS2, ARRDC3, SLC16A2, ASH1L, RAB32, SYNC, ERC1, ACTG2, COL13A1, B3GALT2, PCOLCE2, KIF23, NR4A1, LSAMP, VSTM4, EDA, PIP4P2, IGFBP7, DNAH7, VCAN, LITAF, NCOA7, BRINP3, NOSTRIN, ALKBH7, NCAPG, SASH1, AFF1, PSPH, PREX1, COL9A2, RDH10, PCDH15, C1QTNF7, DHPS, LRP6, PTGES, RASSF9, NUDT21, LRP8, THSD7A, PPM1L, QRFPR, SHISAL2B, ADGRL1, APIP, MAML2, LIG1, ATXN1, BAG2, S100A16, FNDC3B, DNAJC28, PLK2, F10, ADGRA3, CCDC107, SYNPO, ISG15, CAPG, JUNB, SLC35F1, HAS2, YWHAH, ST3GAL4, PECR, COXFA4L2, HOXD3, ENOX2, WASHC3, TSPAN5, ZNF521, CDH10, TFPI2, PACSIN3, SEMA3A, EFHD2, SLC43A1, KNTC1, SAMD12, FOXS1, ID2, KCNK1, SCARA3, PTPRK, CAMK2N1, SDR16C5, DOCK4, FREY1, FADS3, CTXN3, NIPAL3, KLF5, STK33, COL11A2, PI3, CEP85L, GNG2, CD109, IER3, SIX4, FAT1, BLVRA, GARIN4, CMTM5, PACRG, FHOD3, SH3GL3, HMGCS1, KRT19, MYL6B, FAT4, ORAI1, COL21A1, FGF8, SORCS2, TGFBR3L, UHRF1, TGFBR3, WSB2, CBX4, ASAH1, CFB, RGS4, ABCA1, BEX5, LRIF1, TRPS1, OSTN, CPT1C, ME1, MIER1, DBNDD2, SMURF2, MATN2, LYPD6, FGD6, GULP1, BRSK1, RGS7, PDZRN4, HSD11B2, COL4A6, COX6A2, ADAMTS7, GFRA2, IL17RC, KCNC2, ROBO1, PRELP, IL1B, FBLN7, FGF5, PTGS2, PPP1R15A, PKMYT1, NES, OVGP1, SATB2, MPC1, NUDT8, APOM, MLEC, FLI1, TONSL, PRRX1, BRD4, HEBP2, CBLN2, EXOC1L, CYS1, PMEPA1, PLPP3, EFHD1, IGFALS, CLCN5, ABCA5, BCHE, RBP4, PRKCH, TMC6, AFF2, KCNN2, COL28A1, CBLB, PDE3A, DCBLD2, DDR2, ABCC9, SLC40A1, COCH, SLC16A10, COL6A2, DCPS, CAMKK2, RBM24, NRXN1, NAV3, BAIAP3, RASGEF1B, IGFBP5, ANKFN1, ST6GAL2, LRRC24, TCF20, SP9, CLDN7, ADAMTSL2, LGMN, AFAP1, PODXL2, CXXC4, ASTN1, EBF2, MEF2C, HDAC9, LRCH1, EXOC3L1, SLC29A1, SLC2A3, LIN7B, GPM6B, SCG5, ZSWIM6, IFT74, CCDC192, NRXN2, DDB2, MATN1, EGR1, PIEZO1, FZD10, ALDH1L2, HOXA11, SLC7A10, ST3GAL1, HS3ST1, CDC50B, EPB41L4A, ZNF462, MGP, NKD1, MREG, HAND2, MEST, ANXA11, BEND7, B4GALT1, CA8, ADRA2A, MYO10, FHAD1, OTOS, TMEM132C, STX2, RAB3B, P2RY14, EMP1, ARHGAP22, ADCY2, FBLN1, SORCS3, PLAU, ENG, HTRA3, MPZL2, LSMEM1, SELL, THBS2, DAAM2, WHRN, B3GNT8, RERG, PARD3B, RNASEH2B, ANGPTL5, RBFOX1, LMO1, DMXL2, SCUBE2, SYDE2, ASNS, BAMBI, C1R, CCL2, PDLIM5, ITPR1, IRF2, ETV2, ARSK, CAMK2B, SEMA5A, TSPAN4, EHBP1, TP53I3, GREM1, LRFN5, NFS1, SYT9, ACTC1, TENT4B, NID2, KLF13, RAP1A, SLC44A1, FZD8, FXYD7, DYRK3, ITIH2, GLRX, PLA2G12A, EGLN3, SLC6A17, NICOL1, RBMS1, RHOJ, ADAMTS6, GLMN, FDX1, PLOD1, MCM5, ZNF385B, FOXC2, B4GALT6, MAPK8IP1, COL5A1, FANCD2, CNR1, GLT1D1, TCN2, IRAK3, MCUB, S100A10, HMGN5, CD24, GOLM1, LRRTM3, LPIN2, FGF18, SLIT2, BMP5, TNFRSF12A, GAS2, CHN2, ADGRL3, MX1, ARHGAP29, FGF12, HAUS3, SRSF7, PELI2, CST3, HOOK1, DLX2, SPARCL1, COL2A1, CNKSR2, A2M, ABLIM1, F2RL2, FRMPD4, NIBAN3, ESM1, NEO1, COMP, AMMECR1, FAM216A, SLC16A11, ZIC1, DNAJC3, ENAH, GABRA1, MTCH1, ADAM19, TM7SF2, KIFC3, ANGPT1, COL18A1, ANKRD6, MGAT5, SAT2, ROR1, CDH22, ST8SIA4, PLS3, FADS6, NTN4, PENK, NCAM1, SLC38A4, MATN4, RGCC, LRIG1, NRK, CLIP1, NUP37, PODNL1, MTRF1L, GPR37, ADGRA2, PTPN3, MEIOC, CALML4, TNNT1, FLT1, CERS6, STK25, CDH13, NRN1, MIMS2, FAM13C, MRAS, CDH23, FGL1, CFAP276, TNS3, TNS1, MOXD1, SPDL1, ZNHIT2, EML5, ACTA1, CACNA1G, OXCT1, LRRN1, GSN, WASF1, PNP, CYB561D2, OLFM1, ELN, C16orf89, SLIT3, TRPC3, ARHGAP18, SEC14L1, MCEE, FKBP9, EPHA3, CARMIL1, TNNI3, DLC1, MBOAT2, OSBPL10, FAM241B, AVPR1A, CRIP2, FEZ1, CHN1, NECTIN3, CILP2, PRDM8, ERICH2, BHLHE40, HS3ST5, TNFAIP8, MKX, INHBA, ZNF804A, FNBP1, PBX3, ENPP2, TMSB15B, PITX1, CBLN4, C1orf54, ELMOD1, LY96, EDNRB, CCDC69, DTD2, TRIB1, SPRED2, CNTN3, EXOSC7, GNG12, LAMC1, TOB1, DYNLT1, PPFIBP1, PCCA, TPMT, STK32C, TXNIP, EN1, SNX30, NCALD, CCNL1, ZHX3, ADCY8, NLGN1, PPFIA2, KCTD1, MUC15, PHLDA1, CHRDL1, NAV2, RND3, ISM1, TMEFF2, NRGN, FRZB, ASPN, MYRIP, KPNA2, MRPS6, IL16, GOLT1A, CITED1, BMP3, PLXNC1, XAF1, DYNC2LI1, ZDHHC2, NR4A2, WWC3, RSPO2, ACSL5, NTNG1, RCAN1, LPL, PTPN2, OTULINL, SKAP2, LGI1, VEGFA, DISP1, IL6, MBOAT1, NELL2, KCNA1, ARRB1, NBL1, CTTNBP2NL, SEMA3C, COL25A1, PLD5, GALNT12, IGFBP2, RARB, FLII, TUBG1, STAT4, RHOD, PTGS1, GUCY1A2, TRIB2, ABCA9, VAT1L, ADAMTS4, ZFHX3, ACP5, NTF3, ARRDC4, PPIP5K1, TENM3, STAMBPL1, NMRK1, CTSC, TAFA2, F2R, ASIC3, LGR4, PTGFR, LUZP2, NEDD4L, HSPA2, MAGIX, DNAJB1, SPOCK1, TNC, MID2, CAPN6, GNG8, KIF5B, TIMP3, ADAM22, CTNND2, RCAN2, FBN1, ZFP36, MFAP4, BTG2, TMOD2, CPNE2, NR2F2, SERPING1, RARS2, COL14A1, NR3C2, ARHGAP10, TGM2, PCBD1, PCDH9, PLCE1, PLEKHH2, JAG1, NOXA1, PPP2R2B, ZBTB7C, NT5C, NHS, COL6A3, UPK1A, H2BC18, TNNI1, RGS21, CDK1, TESC, ADIRF, NUPR1, ANXA1, KBTBD6, C12orf75, DNER, SMOC2, EGFLAM, PI15, SEMA3D, STX7, EBF3, SLC4A10, DIXDC1, NACC1, LACTB, DEUP1, RGMA, FNDC3A, CMIP, HSD17B1, GMDS, FERMT1, GDF10, GATAD2A, PLCL2, RGS17, GALNT13, NTRK3, STK26, RASSF4, LPP, FMNL3, IRF2BPL, PKDCC, GXYLT2, PDS5B, CELF4, COL5A2, FZD2, TAGLN2, PITPNM1, PPFIBP2, ACSS3, LRRC7, COL12A1, TIAM2, STK38, TBX18, MANEA, CCL26, ITGA4, RARG, GRTP1, MAGT1, ARHGAP42, KCNA6, PTGER4, LMO4, PDE1A, PLXDC2, GCNT4, MITF, SFRP1, CDC6, CDH12, WASF3, SGIP1, MPND, FSBP, ERCC6L, THSD7B, RARRES1, PHLDB3, DCLK1, MOSPD3, SULT1B1, CKAP5, ENC1, TXN, SAMD5, TSPO, CADM2, PHEX, ATL3, CADPS2, GAMT, FRMD5, PARD6A, NFIB, CYCS, EPHB3, BMPER, JPH1, BLM, GMPR, PSAT1, C15orf61, RAI14, FRMD6, MGAT4A, JAKMIP2, TUBA8, CPZ, SVEP1, PALS1, COL1A1, RALA, SFPQ, DOK5, DYDC2, CST6, MAPK7, MAL2, SORT1, NFKBIA, PDE1C, EEA1, FGF16, FBXO32, OLFML2A, SHC3, EDN3, ADAM12, FKBP5, C21orf91, GPC3, DUSP11, ASAP2, PRKAR2A, SLC25A13, MAGI3, RUNX2, WNT5B, ARSG, CNTN4, DIRAS3, NPM3, ACSL1, SIL1, NR1D2, NFU1, TAF5, KCNK15, ABI3BP, PCDH17, GLRA3, SNTB1, RHPN2, MAST4, EYA4, PAPLN, DOCK8, FSTL1, ZFR2, NCAM2, IFNGR1, VSTM2L, SPATS2L, KIF20A, TLL1, BCAT1, CDCA5, GATA6, FHL1, SLC4A4, NFKBIZ, AQP4, CDK2AP2, DCAF15, ETS2, SLITRK1, HS3ST4, CCER2, OBSL1, C1QTNF3, PROS1, PLAC9, ATP2B1, FLRT3, TGFB2, ZDHHC3, ADGRG2, TSHZ2, CSRNP2, FAP, TMEM18, PTHLH, PRDM6, RGS10, ADD3, SPON2, WNK4, PDGFRA, ATP8B1, PDGFC, SCUBE1, LIFR, TP53I11, KALRN, INKA2, NGF, MECOM, SEMA4D, CD151, ARHGAP28, PHACTR1, CHRDL2, TAX1BP3, FRMPD3, ECM1, LRP1, SWAP70, TES, ZFHX4, MGAT4C, LPAR4, CPXM2, GALNT16, EYA2, CSKMT, TMEM120A, PGM5, VLDLR, EFCC1, ZIC3, BCL2L11, ARMH1, PALLD, ZNF385D, BARX2, QSOX1, MSI2, FAR2, STAP2, H2AJ, NUP214, PALMD, PDLIM1, STARD3NL, FREM3, ADGRD1, OSR1, ALDH1A2, NFATC2, EML1, CDKL2, C3, RGS16, OCIAD2, PAPPA2, COL9A3, PTX4, NIBAN1, ITPR2, KIF9, DENND5B, MIF, BCS1L, CLEC3B, HYAL1, CTTNBP2, DKK2, HELT, EFEMP1, KLHDC10, MTSS1, EIF4G1, MAPK13, RUSC1, EHD4, CRABP2, SESN3, SORBS2, SLC22A31, SCAI, IGF2R, PAM, JUN, STMN4, SYT13, SLC25A46, ITGA9, RFC2, GPC4, CDKL5, ACCS, SSBP2, GRIP1, INPP4B, CYBA, TUBD1, SRGAP1, ECRG4, DNMBP, OGFRL1, CARD10, PPIL6, NT5E, TCF7L2, TERF2IP, P4HA2, CCDC171, DSP, HOXD1, PI16, SLC7A1, ARHGDIG, CIB2, FOXP2, ECM2, RNF207, TMEM47, JARID2, PROM1, GRID1, FZD4, DENND2C, DOCK10, AMPH, NDP, C11orf71, FUT8, ANXA2, PPP1R1A, MYL3, PRRX2, THPO, NEXN, GRIA1, TRAF5, BNC2, SLITRK2, LSR, MARCKS, MSMO1, TRIO, IL34, S100A13, ZIC5, ASPH, TCF4, LMNA, CKB, RUFY2, TIMP2, RBPJ, PRKCI, GUCY1A1, PTPN14, OLFML1, KLK10, ASXL3, NFE2L2, ITGA8, SPATA18, BAIAP2L1, TMEM25, DTNA, PIK3R1, SYNJ2, VASH2, LRRK1, VIM, FMN1, CBR3, AFAP1L2, HSPA1A, TLN2, ZNHIT3, COL4A3, VWA2, FOXO1, ADK, SLC27A6, TEC, FMOD, ITGA10, FAAH, BACH2, EPHA7, SLC1A3, CYP2E1, OTOR, MYL2, IGF1R, ST3GAL5, LRRC71, NRCAM, PDE3B, SNX10, RET, SPART, MCF2L2, CXCL1, ST8SIA1, ACAN, CCNE2, TMEM26, ELOVL4, COL9A1, KLF6, ITGB7, GPX3, SMYD2, HMCN1, AGTR1, LTBP1, CXCL6, DTX1, LOXL1, CMSS1, CD248, MPPED2, BMP2K, GZMM, PAIP2B, LVRN, ECI1, HOXC11, COL4A2, HOXB7, HOXB9, TMEM158, KLF3, DCC, ASAP3, KAT6B, COL8A1, SGCD, SLC5A2, RNF150, ZNF536, VEGFD, ARSJ, NRG2, CYP39A1, NFIX, TFDP2, FYB1, AVP, SGCE, LTBP2, TMEM50B, RAMP2, DMAC1, SNX21, CCDC88A, REM1, RAB1A, ATP10A, DCLK2, LYPD1, TWIST1, MCRIP2, SSBP3, CHST9, TPPP3, CTBP2, CAP1, FLT3LG, MAP7, DHRS3, LDLRAD4, ETS1, FST, GEM, DIPK1A, CSMD3, FBXO33, GATA3, SGCB, KIF5C, FOXN3, BTG1, DTL, PCSK1N, RGS12, NPY, AKR1E2, RHOB, TIPARP, LPAR6, DOC2B, CFTR, NRP1, P3H2, ARFGEF3, SEPTIN11, COQ10B, ATP8A1, WWTR1, CSF1, CRYBG1, NWD2, MGST2, TENM1, BCL2, PLCB1, SGCA, CLEC14A, BRIP1, RASAL2, PMP22, ICAM5, CNDP2, AOX1, SLC44A3, CLIC1, PTPRO, IGFBP4, NAALADL2, LONRF3, SLC8A1, ID4, PYGL, TBKBP1, NRG1, HTR1F, NCS1, CDO1, PROZ, ALAD, PLAG1, SNTA1, CAMK1D, GADD45G, LMO7, SLC17A6, COL11A1, MME, TMTC1, SCT, PDCD4, CTNNAL1, PNRC1, SEMA3F, KAZN, CYP1B1, ANKRD29, TGFBR2, AKAP1, MEDAG, LAMB1, COL4A1, SELP, ALDH2, SPHKAP, TTC3, ANKRD44, SULF2, HMGCR, IRX1, CCBE1, VCAM1, TTR, KCNH5, ISCA2, MSTN, SLCO3A1, ERC2, UCHL1, MMAA, RGS7BP, PIR, PCDH7, RAPGEF5, ARHGEF28, CSGALNACT1, KRT222, CAP2, ADAMTS17, HOXD10, TTC39C, ENTPD2, ID1, ZNF827, NAXE, AK1, SOX9, PPARG, ZDHHC22, KIF1A, KERA, SPC24, ADCYAP1, PTN, UGP2, SSC5D, PTPRD, TIPE3, TCEA3, NSG1, DMRT2, EDNRA, ANO5, LHCGR, CACNA1D, ELL2, AGT, FER, PLD1, ADAMTS19, HYCC1, IFITM5, AP1S2, MICAL1, NDFIP1, NCAPH, CPA1, PLA2G4A, DLX5, LRRC8D, HOXA5, TRAPPC1, GRIA2, TBC1D2B, FGFR2, MEOX1, GRIA3, ILDR2, SMTNL2, FBN2, ADAMTSL1, CNTLN, ATP1B1, SPRN, KCNJ6, POLL, FGD4, S100A11, CLMP, PAGE4, TEX9, FGF10, ITGA11, CAVIN3, JAM2, MAP3K1, SLITRK3, ZDHHC1, AZIN2, TNMD, ITIH5, F3, FAM184A, DOCK11, APBB2, APOA1, DUOXA2, LRRC4C, DUSP6, COL5A3, PTPN13, SCMH1, GPI, TRPC4, SFMBT1, CHD7, GFRA1, TENM2, RARRES2, WBP4, APOE, UBL3, NELL1, GABRA3, ANO6, FIBIN, MAP2K5, CXCL14, CCDC80, ZDHHC21, LRRC45, NETO1, TEAD4, COX6B2, CYTH3, LAMA4, IGF2BP1, KRT18, PRCP, JAK2, MANSC1, LPCAT2, IRX5, HS3ST3A1, PDGFD, IBSP, KCNMA1, FAM13A, NKX6-1, COL26A1, ATXN2, PPP3CA, CNTN1, OGFOD3, POLQ, GABRA2, SNORC, BGN, FHL2, TRIP10, TBX3, REPS2, CPNE4, ZGRF1, CD19, CCK, FAM20A, TAFA1, MEIS2, PAPSS2, CCDC88C, ENPP5, EPHB2, ANKH, NUDCD2, GRAMD2B, TSPAN2, COL1A2, CCDC28B, FOXP4, FAM229B, ANK2, EVI5, DHRS7, HMGA1, MMP16, RYR2, MTMR7, HOXA2, SPA17, IFIT3, METTL21C, MDFIC, ANGPTL1, YPEL2, RNF208, FILIP1L, NEBL, MEIS1, BZW2, MACF1, PDK4, DACT1, CACHD1, ZEB1, LAG3, FMO2, RALGPS2, PLSCR4, RNF149, CCDC138, HSD11B1, DCHS1, HS3ST3B1, CEMIP2, KCTD12, HBQ1, DLL3, PPP1R3C, SMC6, PDGFA, DNAI7, KANK1, DOK6, NKAIN3, HSPB8, NECTIN2, OGN, CLCN3, S100A2, TNNC1, MN1, H1-2, WFIKKN2, GJD3, JCAD, SIK3, EXOC6, MTRFR, PRSS53, SUPT3H, CACUL1, TNFAIP6, CNN1, TMEM54, NT5DC3, ANPEP, PIK3R3, SYTL1, BMPR1B, SCUBE3, SAMD4A, IQSEC1, SPSB3, TNNI2, GRAMD4, SAMD11, STAC, SELENBP1, BTD, ZSWIM7, ADAMTS9, GRP, SERINC2, RRAGD, KIAA0930, ALDOC, EMP3, CHCHD10, FYN, HIVEP3, VAV3, PPTC7, NDNF, CACNB2, AVPI1, TRPT1, FABP3, TARS3, KLF2, LDB2, HOXD13, TRPC6, FRMD4A, TSC22D2, GPRC5B, THBS1, GRB10, SFN, SIX1, STMN2, DLK1, CACNA2D1, ATXN1L, INO80C, CIMIP2B, MVP, C1orf53, ITGA6, CD47, SVIP, FILIP1, SALL1, HTRA1, HOXA7, ITSN1, HINT2, TMEM108, SLC16A7, PDE5A, NFE2L3, SLITRK6, AGFG2, ITGBL1, ITGAV, SYT1, C4orf33, BMP2, COL22A1, BCAT2, RGS22, DECR1, PLA2G7, ARID5B, HUNK, SIM1, EPB41L3, PLCXD3, NIPAL2, SLC2A12, EIF5A2, CCDC186, C1QTNF2, NOVA1, MYO1E, CELA1, KLF4, CTSH, ADAMTS12, MIER3, TNPO1, ZEB2, LRRC3B, ALDH1A3, BFSP1, THYN1, PLEKHG1, SUSD4, APLP1, MAP1B, TMEM132B, ITM2B, PHACTR2, MAGI2, ITIH4, ACAA2, NEFL, FAM107B, FXYD1, MALT1, ADGRG6, PLEKHA5, C17orf58, GJC1, KHDRBS3, HP1BP3, NR2F1, UACA, MYL9, NFIC, SMOC1, PAX1, COL6A6, DPP4, GJA1, KIF12, NDRG1, CXCL10, ZIC2, CARD11, AK5, EDIL3, CERT1, GUCY1B1, PTGES2, DAB1, BMP7, PLOD2, SERGEF, SOBP, MSRB3, APBB1IP, FOSB, MAP3K6, CGNL1, LRP3, MPDZ, FGF7, RAPGEF4, SLC16A9, S100A1, DPYSL3, IFI30, TMEM238, CDKL4, CHAF1A, BMP4, FZD1, CRISPLD1, STXBP2, COL24A1, SPTBN4, ATRNL1, EPB41L4B, SH3TC1, MSANTD3-TMEFF1, FZD3, LRRTM1, FAM107A, NIPAL1, GABRA4, SLC15A3, CHRM2, HERPUD1, INSR, CRTAC1, BTBD3, MOCOS, MFAP5, CDC42EP3, TMEM132A, TENT5A, SERPINE2, ARF4, COL16A1, KCNG2, ABHD11, SPON1, TNFRSF11B, SUB1, ACP6, OLFML2B, PRXL2A, MYL4, SERPINI1, STOX1, SLC4A3, CAV2, CD164, HOXC9, ACTA2, NMI, LOX, AFF3, KCNK2, CERS4, RAB27A, KLHL13, NET1, CA4, CLSTN2, SMPD2, SH3BGRL2, SNX2, AMOT, LNX1, APOBEC2, MOB3B, HBEGF, CLEC11A, GRIA4, AGTPBP1, SAXO6, INTS6L, ADSS1, CDON, SEMA6D, GRID2, KDR, PTX3, FLRT2, CITED2, RPRM, P4HA3, RGS6, PSD3, RALGAPA2, MDGA2, CA3, SLC35D1, PARD3, DKK3, C1S, SSBP1, SKIL, MYRF, PPP1R14A, KCNQ2, ITGA2, PTPN11, SEMA3E, ACKR4, CAMK1
Column: mmc11.xlsx-Table_S10-Table_S10_Differentially_expressed_genes_identified_among_CTP_prechondrocytes_Chondrocyte_C1_and_Chondrocyte_C2

Paper: PMC12475866 (part 4 of 6)
